Paper: PMC9587045 (part 1 of 3)
Source: Rummagene, which extracts columns of genes from supplementary tables. Genes are given as human symbols even where the study used another organism, and not in the table's order.

Column: 41467_2022_34005_MOESM4_ESM.xlsx-Fig4c_7b_1-IN_NEU_OTAU_VEHICLE_21_DIV3D_DIFFERENTIAL_GENE_EXPRESSION_RESULTS; 41467_2022_34005_MOESM4_ESM.xlsx-Fig4c_7b_1-Unnamed_6
Genes (172): ACYP2 ADGRL1 AK6 ALG5 AP2B1 APBB1 APMAP ARHGAP35 ARLN ARPC4 ASRGL1 ATE1 ATP5ME ATP6V1B2 B3GAT3 BLOC1S4 BRD9 BSG C2orf69 C3orf38 CBX3 CCDC184 CD46 CDC27 CDC34 CHMP4A CHMP4B CIAPIN1 CIBAR1 CNR1 COPS2 CTDSPL2 CTNNA2 CXXC4 CZIB DDIT4 DHX40 DMTF1 DNAJB1 DNAJC18 EBF1 ECSIT EFHC1 EGR1 EHMT2 EIF3J EMC3 EPHA4 EPHA5 EXOSC1 FAM76B FAT3 FJX1 FOXP2 GOLGA7 GTF2A1 H1-4 H4C3 HEXA HINT3 HK1 HSPA1B HSPH1 IDH2 IER2 IRX1 IRX2 ITGB1 JUNB KAT5 KAZN KCNJ6 KIF1A KITLG KPNA6 LARP4 LDOC1 LMBR1L LRP12 MAML2 MANBAL MAP3K2 MAPK8IP1 MAX MCL1 MEIS2 MESD METTL17 MIER1 MPDU1 MRPL4 MRPS18B MRTO4 MSRB2 MT-ATP8 MT-ND3 MT-ND4L MT-ND6 MTA1 MXI1 N4BP1 NDUFA13 NELFE NFIB NR2F1 NR2F2 NSD1 ORAI2 PCSK7 PEG10 PLCG2 PRPF38A RAB5C RAB8B RAD17 RAD23A RBM18 RIC8A RLIM RNF145 RNF20 RNF214 RPRM RPS10 RPS29 SACS SAP30 SC5D SEL1L SMARCC2 SMNDC1 SOX5 SP3 ST8SIA4 SYT6 TAC1 TADA3 TAOK3 THAP2 TIMM9 TLK2 TM9SF3 TMED9 TMEM128 TMEM131 TMEM147 TMEM70 TMEM9 TNKS2 TNRC6C TPGS1 TPRKB TRAF4 TRAPPC2B UBA5 UBLCP1 UBR3 VAPB VMA12 VPS13C VPS26B XRN1 ZBTB10 ZEB2 ZFHX3 ZFR ZNF138 ZNF518A ZNF655 ZNF708 ZNF75A ZNF84

Column: 41467_2022_34005_MOESM4_ESM.xlsx-Fig4c_7b_2-IN_NEU_OTAU_PU_21_DIV3D_DIFFERENTIAL_GENE_EXPRESSION_RESULTS; 41467_2022_34005_MOESM4_ESM.xlsx-Fig4c_7b_2-Unnamed_6
Genes (551): ABCE1 ABHD5 ACADVL ACAP3 ACOT7 ACTR10 ADIPOR1 AFG3L2 AGFG1 AGO4 AKR1A1 AMD1 ANKIB1 ANKRD36 AP1M1 APBA2 APLP1 APP ARF5 ARGLU1 ARHGAP33 ARHGAP5 ARHGEF9 ARIH2 ARL2BP ARL8A ARMCX3 ARRDC3 ATF4 ATF6B ATG101 ATP1B3 ATP5ME ATP6AP1 ATP6V1A ATP6V1G2 ATXN3 ATXN7L3B AUP1 B3GALT6 B4GALNT1 B4GALT2 BBLN BCAR1 BCL2L1 BDP1 BFAR BICD1 BLOC1S1 BLTP1 BRD1 BRSK1 BSDC1 C14orf132 C19orf25 C1orf56 C6orf62 CAB39 CAMK2B CAMLG CAPN1 CAPN7 CCDC184 CCDC50 CCDC6 CCDC85B CCSER1 CD24 CD81 CDC42BPB CDC42SE1 CDKN2AIP CDO1 CDV3 CELF5 CENPX CEP290 CEP295 CEP350 CFAP410 CFAP97 CHD3 CHD5 CHD7 CHMP4B CHN1 CHURC1 CILK1 CKS2 CLK3 CLPTM1 CLPTM1L CMIP CNOT8 CNTFR COMMD3 COPS3 COPS5 COTL1 COX17 COX6A1 COX7B CRCP CREG1 CRIP2 CRMP1 CSNK1D CTDNEP1 CTNNA1 CTNNA2 CTSB CTTNBP2 CTTNBP2NL CUL4B CYB5R3 DCLK2 DDOST DDT DDX21 DDX24 DFFA DGKZ DHX15 DIPK1B DMAC2L DNAAF4 DNAJA2 DNAJC18 DNAJC19 DNMT1 DPF1 DTX3 DUSP26 DUSP4 DYNC2I1 EBF2 EEF2 EID2 EIF2AK1 EIF2S2 EIF3G EIF3L ELAVL4 ELMOD3 ELOVL5 EMD ENDOV EPC2 ERBB4 ERC1 ERV3-1 ESCO1 EXOG FABP7 FAM107B FAM117B FAM13C FARP1 FARSA FASN FBRSL1 FBXO22 FBXO44 FBXO7 FBXW11 FCHSD2 FEZ2 FGF12 FKBP4 FMN2 FNBP4 FRMD4B FSCN1 FSD1 FUBP1 GABRA2 GET3 GFPT1 GNB2 GNPAT GOLGA2 GOLGA3 GOLGB1 GORASP2 GPATCH11 GPATCH2 GPR162 GRID2 GRIK2 GRIPAP1 GSK3A GTF2H5 GUCY1A2 H1-0 H4C3 HACL2 HBS1L HDGFL3 HECTD4 HERPUD1 HES4 HES6 HGS HMGA1 HMGXB3 HMOX2 HNRNPL IER3IP1 IFT20 IFT52 IMPDH2 IPO5 IQCE ITGB1 KBTBD7 KCNJ6 KDELR2 KIAA1549 KIAA1586 KIF2A KIF3C KLC2 KLHDC3 KLHL23 KMT2A KNOP1 KPNA5 KPNA6 LAPTM4B LBH LETM1 LIN7B LMNA LPCAT1 LRCH2 LRRC4B LRRC7 LTAP1 LYPD1 LYRM1 LYRM2 MAGED1 MAGEE1 MAGI1 MAP1S MAST1 MATCAP1 MAU2 MBIP MCFD2 ME2 MEA1 MED13 MFF MIA3 MICOS10 MICOS13 MLF2 MLH3 MNAT1 MRPL13 MRPL15 MRPL21 MRPS18C MRPS5 MT-ATP6 MT-CYB MT-ND1 MT-ND4 MTA1 MTCH2 N4BP1 NAA38 NAA50 NAP1L1 NAPA NAPG NCBP2AS2 NDRG3 NDUFA11 NDUFA13 NDUFA3 NDUFAF3 NDUFAF5 NDUFB1 NDUFB4 NDUFB6 NDUFB8 NDUFC2 NEFL NELL2 NFAT5 NLGN4X NOPCHAP1 NR2F6 NRBP1 NRN1 NRP1 NSA2 NUDCD3 NUP50 NXPH1 OAT OLFM2 OST4 P4HB PABPC1 PACS2 PAFAH1B1 PAFAH1B2 PAK1 PAK2 PAXBP1 PCDH7 PCDHGA10 PCGF2 PCLO PDE6D PDRG1 PET100 PFDN6 PFKL PFN2 PGAM1 PGD PGM2L1 PHF6 PKIG PKM PKN1 PKN2 PLD3 PLEKHB2 PLPPR2 PLPPR3 PMM1 POLE3 POLR2C PPDPF PPP3R1 PPP5C PPP6C PRDM2 PRDM8 PRKCA PRKDC PRPSAP2 PRRC2A PSMA4 PSMB5 PSMD14 PTBP3 PTGES2 PTPN1 PTPN11 PTPRN2 PTTG1IP PUM3 R3HDM1 R3HDM2 R3HDM4 RAB21 RAB3A RALY RAPGEF5 RARS1 RASSF2 RBM14 RBM23 RBM4B RBMX2 REPIN1 RERE RFC1 RFC4 RIC8A RIMKLB RLF RNF126 RNF152 RNF167 RNF214 RNMT ROMO1 RPL12 RPL13A RPL21 RPL23 RPL24 RPL26 RPL27A RPL31 RPL36A RPL38 RPLP2 RPN2 RPS10 RPS11 RPS20 RPS26 RPS29 RPS8 RPSA RRM1 RTF1 RTL8A RTL8C RTN1 SAC3D1 SAMD4B SART1 SAT2 SCN1A SCN3B SCOC SDF2 SEC22B SENP5 SENP6 SENP7 SEPHS1 SF3A2 SF3A3 SF3B3 SGTA SHOX2 SHTN1 SLC22A17 SLC25A14 SLC25A22 SLC25A33 SLC30A9 SLC43A2 SLC4A7 SLC4A8 SLC66A2 SMAP2 SMARCA1 SMARCD1 SMARCD3 SMCHD1 SMG6 SMIM13 SMIM18 SMNDC1 SNCA SNRPA SNRPD2 SNX6 SOCS2 SORBS2 SOS1 SOX14 SOX21 SPAG9 SPAST SPECC1 SPNS1 SPOCK1 SPRY1 SQLE SRGAP3 SRRM4 SSTR2 STAM STAMBP SUCO SUDS3 SURF4 SUZ12 SYNRG TAC1 TAF15 TAF1D TAF9 TASOR TBCC TBL1XR1 TCEA1 TCEAL3 TCF25 TCP1 TECR TENM1 TERF2 TET2 THAP5 THRA TLE4 TMEM131 TMEM132A TMPO TNKS2 TNPO3 TOMM70 TPM1 TRAP1 TRAPPC2L TRIM28 TRIM44 TRIM9 TRIO TSPAN7 TTL TUBA1A TUBB TUBB4A TUBB4B TUBGCP4 TULP4 UBA52 UBAP2L UBE2E2 UBE2L6 UBE4A UBR3 UBTD2 UQCC2 UQCC6 USP3 UXT VHL VPS37D VTA1 WDR1 WDR12 WDR18 YEATS4 YIPF5 YME1L1 YWHAG ZBTB6 ZCCHC10 ZCCHC12 ZFAND2A ZFP82 ZFTRAF1 ZFYVE16 ZMYM4 ZMYND19 ZNF138 ZNF24 ZNF268 ZNF3 ZNF33A ZNF536 ZNF675 ZNF883 ZNF891 ZNHIT6 ZSCAN18

Column: 41467_2022_34005_MOESM4_ESM.xlsx-Fig4c_7b_3-IN_NEU_OTAU_VEHIVLE_14_DIV3D_DIFFERENTIAL_GENE_EXPRESSION_RESULTS; 41467_2022_34005_MOESM4_ESM.xlsx-Fig4c_7b_3-Unnamed_6
Genes (390): AAK1 ACAT2 ACLY ADD1 AGPAT1 AGPAT5 AIG1 ALDH7A1 AP1G1 APC2 APPL1 ARHGEF9 ARL14EP ARPC4 ATE1 ATF2 ATMIN ATP5ME ATRAID ATXN7L3B BACH1 BAG6 BCL7A BIRC2 BNIP3 BRD1 BRD7 BRD8 BTBD10 BTBD8 BTG2 BUD23 CADM3 CALM1 CAPRIN1 CBX1 CBX5 CCDC6 CCDC82 CCND2 CCNY CCP110 CCSAP CD46 CDC123 CDC37 CDC37L1 CDC40 CDK5RAP3 CDKN2AIP CDV3 CEBPZ CERK CFAP97 CGGBP1 CHMP2A CHORDC1 CITED2 CLINT1 CNOT4 COIL COX17 CSKMT CSNK1G3 CSNK2B CTDNEP1 CTTNBP2 CTTNBP2NL CYFIP2 CYLD DACH1 DCC DCP2 DCTN6 DCXR DDX18 DDX24 DDX39B DIS3 DNAJB11 DNAJC21 DTD1 DUSP1 DYNC2I1 EBF1 EBP EBPL EGR1 EIF2AK1 EIF2S3 EIF3G EIF3J EIF5 ELAVL4 ELOVL4 EMC4 EMC7 EPN2 ERLEC1 FAM107B FAM13B FAM13C FAM171B FBXW7 FGFR1OP2 FIS1 FJX1 FMN2 FNDC3A FOS FRMD4B FSAF1 FSIP2 FXR1 FZD3 GADD45G GLCCI1 GMPS GNAQ GOLGA2 GOPC GRIA2 GSPT2 GSTA4 H4C3 HDHD2 HECTD4 HIGD1A HIP1R HNRNPAB HP1BP3 HSD17B10 HSD17B4 HYAL2 ICE1 ID2 IER2 IER5 IFNAR1 IK INSM1 INTU ITGB1 JKAMP KIAA0232 KIAA1586 KIF2A KIF3C KLHL13 KLHL23 KNOP1 KPNA1 LBH LBR LMO1 LNPK LRRC47 LRRC4C LRRTM3 LSM12 LZIC MAGI3 MAML2 MAP4K5 MDM2 MED13L MED21 MESD METTL5 MIEN1 MN1 MORF4L1 MPHOSPH6 MPZL1 MRPL54 MRPS5 MT-ATP6 MT-ATP8 MT-CO1 MT-CO2 MT-CO3 MT-CYB MT-ND1 MT-ND2 MT-ND3 MT-ND4 MT-ND4L MT-ND5 MT-ND6 MTCL2 MTRFR MYO5A NAPG NAT14 NDUFA3 NDUFC1 NES NFIB NFU1 NIFK NOPCHAP1 NOVA1 NRP2 NT5DC2 NTMT1 NUB1 OBI1 PA2G4 PAFAH1B1 PAK2 PARL PAXBP1 PCDHB2 PCDHGB6 PCGF2 PCLO PDE4B PFDN4 PHB2 PHF3 PHF6 PIK3R1 PITPNB PKN2 PLCG2 PLK2 PLXNA2 PNPLA8 PNRC1 PNRC2 POLR2L PPID PPP1R10 PPP1R11 PPP4R2 PSAP PSMA5 PSMD12 PSMD6 PSMG4 PTPN1 PTPRO PTTG1IP PURG PUS7L PWWP2A R3HDM2 RAB3A RAB6B RAB8B RABL6 RANBP6 RBBP6 RBFA RBM22 RBM3 RBM39 RERE RESF1 RHOB RNF145 RNF19A RNMT RNPC3 ROMO1 RPL26 RPL31 RPL38 RPLP2 RPS20 RPS26 RPS28 RPS29 RPS8 RSRC2 RSRP1 RTF1 RTL8C RUNDC3B SCAMP1 SCG3 SCN3A SEC11C SEC14L1 SEC62 SETD2 SH3GLB1 SHOC2 SHTN1 SIKE1 SLC25A29 SLC25A5 SLC30A9 SLC35B1 SLC4A7 SLC5A3 SLC8A1 SMAP1 SMARCD1 SMIM10L1 SMIM15 SMNDC1 SNRNP200 SNRNP70 SNRPD2 SNX2 SNX6 SOD2 SON SOX21 SPAG7 SPAG9 SPRY1 SRFBP1 SRRM3 SRRM4 SRSF1 STAM STRN3 SUDS3 SUMO1 SUN1 SYNC SYNRG SYT11 TACC2 TAF11 TAF1D TAGLN3 TAX1BP1 TCEA1 TCF25 TCF4 TET1 TET2 THAP2 THRA TIMCC TLE4 TM9SF3 TMED9 TMEM183A TMOD2 TOX4 TPM1 TRIM27 TRIM73 TUBB2B TUBGCP2 TUT4 TXNDC15 TXNDC16 TXNIP TXNRD1 UBE2L6 UBN2 UPF2 UQCC2 USP46 VPS4B VTA1 WASL WBP11 WBP4 WDR47 XRN2 YTHDC1 ZBTB41 ZC3H6 ZC3H7A ZC3H8 ZCCHC10 ZFC3H1 ZFYVE16 ZMYM4 ZNF106 ZNF138 ZNF226 ZNF253 ZNF260 ZNF445 ZNF462 ZNF532 ZNF536 ZNF608 ZNF667 ZNF675 ZNF708 ZNF738 ZRANB2

Column: 41467_2022_34005_MOESM4_ESM.xlsx-Fig4c_7b_4-IN_NEU_OTAU_PU_14_DIV3D_DIFFERENTIAL_GENE_EXPRESSION_RESULTS; 41467_2022_34005_MOESM4_ESM.xlsx-Fig4c_7b_4-Unnamed_6
Genes (69): ARF5 ARL2 ARMCX5 ATN1 ATP5ME BCL7A BLOC1S1 CCDC136 CCND2 CCZ1 CD200 COA4 CSAD DCAF5 DDA1 DGKD DUSP4 EBF2 EPHA5 FMC1 IER5L INTU KITLG LRRC58 MIF MN1 MRPL40 NDRG4 NDUFA11 NDUFA13 NDUFA3 NDUFB1 NDUFC2 NFIB NSRP1 OGT PAPSS1 PCDHGB6 PDPK1 PET100 PKIB RASGEF1B RNF145 RPL17 RPS4X SCAF11 SEC61A2 SEZ6L2 SLAIN2 SMG7 SNRPN SPINT2 SPRY1 SREK1IP1 ST7 TCF12 TCF4 TLE4 TRAF4 TSHZ2 TUBB2A UBR2 UFD1 UQCR11 UTP18 UXT WSB2 ZDHHC21 ZNF518A

Column: 41467_2022_34005_MOESM4_ESM.xlsx-Fig4c_7b_5-IN_NEU_OTAU_VEHICLE_71_DIV3D_DIFFERENTIAL_GENE_EXPRESSION_RESULTS; 41467_2022_34005_MOESM4_ESM.xlsx-Fig4c_7b_5-Unnamed_6
Genes (591): AAK1 AAMP ABAT ACAT2 ACO2 ADAR ADD1 ADGRV1 ADISSP AFAP1 AFDN AFF4 AFG3L2 AGAP1 AGPAT5 AHCYL1 AHI1 AHSA1 AIP AKIRIN2 AKR1B1 ALKBH5 ANAPC15 ANKRD17 ANKRD36C ANKRD46 ANP32E AP2B1 APBB1 APLP1 ARF5 ARHGAP35 ARID5B ARL2BP ASB8 ASH1L ATCAY ATF6B ATF7IP ATMIN ATP5F1E ATP5ME ATP5MK ATP5PO ATP6V0A1 ATP6V1G2 ATP9A AUP1 AZIN1 BAD BCAP31 BCCIP BIN1 BLOC1S1 BLTP1 BNIP3 BRD7 BRD9 BRSK2 BTBD17 BTG2 C14orf132 C18orf32 C1orf122 C1orf21 CACUL1 CACYBP CALM3 CASC3 CBFA2T2 CBX4 CBX5 CCDC107 CCDC186 CCND2 CD200 CDC123 CDC26 CDC34 CDC42BPB CDK5RAP3 CDO1 CDS2 CDV3 CEBPZ CELF1 CELSR2 CENPX CEP97 CFAP97 CGGBP1 CHD2 CHD3 CHD4 CHD6 CHD7 CHD8 CHID1 CHMP1B CHORDC1 CIAPIN1 CIBAR1 CITED2 CLASP2 CLPP CLTB CMIP CNIH2 CNR1 COMMD4 COTL1 COX17 COX6B1 COX7C CPLX2 CREB1 CSNK1E CSNK2B CTDNEP1 CTNNA2 CTTNBP2NL CXXC4 CYB5R3 CYC1 CYFIP2 DCAF13 DCAF7 DCC DDAH2 DDX17 DDX18 DEAF1 DENR DMAC2L DMAP1 DNM1L DPYSL5 DST DUSP26 DYNLL1 DYNLL2 DYNLT2B EBNA1BP2 ECHS1 EDF1 EIF3G EIF3L EIF4A1 EIF6 EP300 EPN1 EPN2 EPS8L1 ERC1 ERP44 ESCO1 FAM171A2 FAM229B FAM89B FARP1 FBXW11 FDFT1 FH FIBP FKBP1A FKBP4 FNBP4 FRMD4A FRYL FSD1L FSIP2 FUBP1 FXR1 GAD1 GAD2 GADD45G GATA3 GFOD2 GFRA1 GLG1 GNAI3 GNG4 GNPDA1 GOLGA2 GOLGB1 GRAMD1A GRIA2 GRIN2B GSPT2 H1-2 H1-4 H4C3 HDGFL2 HECTD1 HECTD4 HERC2 HES5 HIPK2 HMGA1 HNRNPA1 HNRNPF HOOK2 HSD17B10 HSF2 HSPA1B HSPA8 HSPH1 HUWE1 ID2 IDH1 IER5L IFT43 IGBP1 IMMT INTS6 IREB2 ITGB1 ITGB8 ITPA JAGN1 JAKMIP2 JMJD1C KALRN KAT8 KDELR2 KIAA1549 KIF1A KIF1B KIF3B KLF12 KLHL24 KMT2C KNOP1 KPNA2 KPNA3 KTN1 LAMTOR2 LARP1 LCMT1 LDHA LNPK LONP2 LRRN1 LSAMP LSM2 LTAP1 MACF1 MAGI2 MAGI3 MALSU1 MAML2 MAP1LC3B MAP4K4 MBTPS1 MEA1 MED13 MED19 MFF MICU1 MIF MLF2 MNAT1 MPDU1 MPG MRPL11 MRPL15 MRPL22 MRPL28 MRPL32 MRPL34 MRPL4 MRPS16 MRPS23 MRPS35 MRPS5 MRPS6 MSI2 MSL1 MT-ATP6 MT-ATP8 MT-CO3 MT-CYB MT-ND1 MT-ND3 MT-ND4 MT-ND4L MT-ND6 MTCH2 MTCL2 MTFR1L MTIF3 MTMR9 MYEF2 MYG1 MYH10 MYT1L MZT2A MZT2B N4BP2 NAP1L1 NAP1L3 NAT14 NAV2 NBEA NDUFA1 NDUFA11 NDUFA3 NDUFA9 NDUFB1 NDUFB8 NDUFC1 NDUFC2 NDUFS2 NDUFV1 NDUFV2 NDUFV3 NEDD4L NICOL1 NIN NOC2L NOP56 NOSIP NOVA1 NRCAM NRN1 NRXN1 NSA2 NSFL1C NSRP1 NT5C3B NTMT1 NUBP2 NUDT11 NUMA1 ORAI2 P4HB PAAF1 PABPC4 PAICS PAPSS1 PAXBP1 PCBP4 PCLO PFN2 PHACTR1 PHACTR4 PHF20 PHF20L1 PHLDA1 PIN1 PITHD1 PJA2 PKM PLEKHB2 PLPPR2 PLXNA2 POLD2 POLR2A POLR2J POLR2L POU2F2 POU3F2 POU3F3 PPDPF PPFIA2 PPIL1 PPM1A PPM1L PPP1CA PPP1R15A PPP1R7 PPP2R1A PPP3CA PRDM2 PRELID1 PRPF6 PRPF8 PRRC2B PRTFDC1 PSENEN PSMD14 PSMD6 PSMD8 PSPC1 PTPN11 PTPRA PTPRD PTS PUM3 QDPR QSER1 R3HDM2 RAB10 RAB11B RAB3A RAB5C RABAC1 RAF1 RBM22 RBM33 RBM42 RBM6 RCOR3 RERE RETREG2 REV3L REX1BD RIMKLB RIPOR2 RNF145 RNF187 RNF2 RNMT ROMO1 RPL17 RPL23 RPL26 RPL27A RPL31 RPL34 RPL36 RPL37 RPL37A RPL38 RPL39 RPL41 RPLP2 RPN2 RPS10 RPS19BP1 RPS20 RPS21 RPS26 RPS27 RPS28 RPS29 RSBN1 RSRP1 RTCB RTL8A SAP30 SCG2 SDCCAG8 SEC31A SEC63 SET SEZ6L2 SGTA SH3GLB1 SHOC2 SKIC3 SLAIN1 SLC22A17 SLC25A36 SLC35B1 SLC39A6 SLC4A7 SLC4A8 SLIRP SMAP2 SMARCA1 SMARCD1 SMCHD1 SMG1 SMS SNAPIN SNF8 SNRPD3 SNRPN SNX17 SOBP SON SORT1 SOX4 SPAG9 SPATS2L SPECC1 SPEN SPIRE1 SPOCK1 SPRY1 SPSB3 SPTBN1 SRGAP3 SRSF11 ST18 ST8SIA2 STK25 SUPT16H SYAP1 SYBU SYNE2 SYT11 TBC1D14 TBCC TBPL1 TCF25 TEAD1 TECR TENM2 THRA THYN1 TM7SF2 TMEM106B TMEM11 TMEM126A TMEM203 TMEM258 TMEM9B TMOD2 TMTC4 TMX4 TNKS TNRC6A TOMM7 TOX TPGS1 TPI1 TPM1 TRA2B TRIM13 TRIM28 TRIM44 TRIP12 TSEN34 TSSC4 TUBA1A TUBA1B TUBB TUBB2A TUBB2B TUBB4B TUBGCP2 TUBGCP4 TULP4 TUSC2 TUT4 TXNL1 UBN1 UBN2 UBXN2A UBXN7 UFM1 UPF2 UQCC6 UQCRQ USP3 USP48 USP9X VAMP2 VHL VPS13C VPS25 VPS41 VPS53 VPS72 WDFY3 WDR82 WNK1 XPC XRN1 XTBD1 YPEL5 YTHDC1 YTHDF2 YWHAH YWHAQ ZBTB20 ZC3H15 ZEB2 ZFTRAF1 ZMIZ1 ZNF148 ZNF254 ZNF322 ZNF358 ZNF43 ZNF462 ZNF48 ZNF532 ZNF562 ZNF606 ZNF608 ZNF609 ZNF71 ZNF75A ZNF891 ZNHIT3 ZNHIT6 ZRANB2 ZYG11B

Column: 41467_2022_34005_MOESM4_ESM.xlsx-Fig4c_7b_6-EX_NEU_OTAU_VEHICLE_21_DIV3D_DIFFERENTIAL_GENE_EXPRESSION_RESULTS; 41467_2022_34005_MOESM4_ESM.xlsx-Fig4c_7b_6-Unnamed_6
Genes (147): ACAP3 ACD ADD2 ADSS2 AKR1C1 ARFIP2 ARMCX6 ATP2C1 ATPAF1 BOP1 BTBD1 CAPN1 CCDC174 CCDC71L CCNL1 CCNT2 CDC37L1 CDK17 CDV3 CEP78 CHN1 CIB2 CLK1 CLOCK CLPTM1 CTTNBP2 DAP3 DAZAP1 DCTN5 DMAC2L DNAJB1 DNAJB2 DNAJC19 DNAJC4 DPM2 DUSP1 DUSP8 ENDOG ENTPD6 ERO1A FABP7 FAM184A FARSA FHOD3 FNBP1 FOXD3 GNAL GNAZ GNL1 GPSM1 GTF2B H1-4 H4C3 HDAC3 HDDC2 HERPUD1 HIGD1A HMGXB4 HNRNPUL1 HSPH1 ICE1 ID4 IFT20 IRF2BP2 JUN KIF3B KIFBP KLHDC3 LAPTM4A LIN7A MAST1 MCF2L METTL2A MIEN1 MPPED2 MRPS31 MRPS9 MRTO4 MT-ATP8 MT-ND4L MTMR4 MXD4 NAA20 NBR1 NDUFB1 NDUFS2 NLGN4X NOLC1 NRG1 NRP2 NUAK1 NUP42 OAT OFD1 PCGF2 PCP4 PDHX PDZD4 PEA15 PHF20L1 PIK3CA PLCG2 PMPCA POLE3 POU2F1 PPP6R3 PRPSAP1 PRPSAP2 PSME3IP1 PTGES2 R3HCC1 RABGAP1 RALBP1 RANBP17 RBM7 RCAN2 RER1 RHOB RMND1 RPRM SCRN1 SDR39U1 SLC17A6 SLC25A36 SLC38A2 SLC3A2 SLCO5A1 SLF2 SMC5 SOX2 SRSF11 SS18L1 SUN1 SYT6 TAC1 TCERG1 TMEM14A TRUB1 TXNDC17 UBA3 UBAP2L USP9X VTI1B WSB1 ZCCHC18 ZNF32 ZNF677

Column: 41467_2022_34005_MOESM4_ESM.xlsx-Fig4c_7b_7-EX_NEU_OTAU_PU_21_DIV3D_DIFFERENTIAL_GENE_EXPRESSION_RESULTS; 41467_2022_34005_MOESM4_ESM.xlsx-Fig4c_7b_7-Unnamed_6
Genes (574): AATF ABHD12 ABHD5 ACAP3 ACBD3 ACD ACSL3 ACYP1 ADGRG1 AGAP3 AGFG1 AHI1 AKR1A1 ALKBH5 ANKIB1 ANKLE2 ANKRD13D AP1M1 AP2A1 APBB1 APC2 APLP1 ARF5 ARGLU1 ARHGAP21 ARHGAP35 ARHGEF9 ARIH1 ARL14EP ARL8A ARMCX5 ARRB2 ASXL1 ATL1 ATOX1 ATP5IF1 ATP5MC1 ATP5ME ATP6AP1 ATP6V1G2 ATXN3 ATXN7L3B B3GAT3 B4GALT2 BACH2 BAG6 BCAP31 BIN1 BLOC1S1 BLTP1 BMI1 BMPR2 BOP1 BORCS8 BRD1 BRD7 BRSK1 BSDC1 BSG C1orf56 CALD1 CAPN7 CAPZB CBLN2 CBX4 CCDC25 CCDC6 CD200 CD59 CD81 CDC40 CDIPT CDK16 CDKN2AIP CELSR2 CEP250 CEP78 CFAP298 CFDP1 CHD3 CHD6 CHD8 CHD9 CHML CHMP3 CHN1 CIAO2A CKAP4 CLPTM1 CNIH2 CNOT6 CNTN1 COIL COMMD7 COQ7 CORO1A COX17 COX5B COX6A1 COX7B COX8A CPT1C CRCP CRIP2 CRMP1 CSNK1E CSNK1G3 CSTF3 CTBP2 CTNNA2 CTSD CTTNBP2 CYB5R3 DALRD3 DAP3 DBNL DCTN1 DDHD2 DDT DDX1 DDX18 DDX24 DDX39A DDX46 DDX49 DIPK1B DNAJA2 DNAJC21 DNM3 DPF2 DPM2 DRAP1 DTX3 DUSP12 DYNC2I1 DYNLL2 EDIL3 EEF1D EEF2 EIF2S2 EIF3D EIF3L EIF4A2 EIF5B EIPR1 ELMO1 EPC2 ERC1 ERGIC1 ERLEC1 ESF1 FABP7 FAM107B FAM184A FAM204A FBXW11 FLRT3 FMC1 FNBP1 FNBP4 FNTA FOXD3 FRMD4B FSCN1 FSTL5 FUBP1 FXYD6 FYTTD1 G2E3 GAPDH GATAD2B GDI2 GID8 GIT1 GLUL GMPR2 GNB2 GNPAT GNPTAB GOLGA2 GOLGA3 GOLGA8B GPATCH2L GPM6A GRAMD1A GRIA1 GRID2 GRIK2 GRINA GRIPAP1 GTF3C1 H2BC5 H4C3 HERC2 HGS HMGA1 HMGB2 HMGCS1 HMGXB3 HNRNPL HOMER3 HPF1 HSD17B12 ICE1 IFT22 IFT52 IKZF4 ILF3 INO80D INTS11 INTS6 INTU IST1 ITGB1 JUP KAT6A KAT6B KAZN KCNH8 KCNQ2 KIF2A KIF3B KIF3C KIFAP3 KLC2 KLHL23 KLHL35 KNOP1 KPNA3 KRIT1 KRT10 LBH LDHA LGALSL LHFPL6 LHX1 LIMCH1 LPCAT1 LRFN4 LRRC41 LRRC7 LRRC75A LSM14B LZIC MAF1 MAGED1 MAN1A2 MANEAL MAP2K2 MAP2K4 MAP4K5 MAP7D1 MAST1 MAX MAZ MBD3 MDM2 MEIS1 METTL16 MEX3C MFF MGA MICOS10 MICOS13 MKNK2 MLLT11 MLLT6 MNAT1 MRPS5 MSANTD4 MSL3 MSMO1 MT-ATP6 MT-CO3 MT-CYB MT-ND1 MT-ND2 MT-ND4 MTA1 MTCH2 MTF2 MTFR1L MTMR4 MTPN MTSS1 MYG1 MYO6 N4BP1 NAA20 NAP1L1 NAPA NAPG NCBP3 NCOA4 NDUFA11 NDUFA13 NDUFA2 NDUFA3 NDUFB1 NDUFB2 NDUFB3 NDUFB6 NDUFB8 NDUFB9 NDUFC2 NDUFS5 NELL2 NKAIN1 NLGN2 NOLC1 NOPCHAP1 NOVA2 NRDC NSFL1C NTNG1 NUMA1 NUP50 OLFM1 OLFM2 ORAI2 OSTM1 OXA1L PAFAH1B1 PAK2 PARP6 PATZ1 PAXBP1 PCBP4 PCDH10 PCDHGB6 PCLO PEG10 PET100 PGAM1 PGD PHB2 PHF3 PIGC PIP5K1A PKM PKN1 PLEKHA8 PLPPR2 PLXNA2 PNMA8A POLR2L POU3F1 PPDPF PPP2R2D PPP3R1 PPP6C PRDM8 PRKCI PRKCZ PRKRIP1 PRNP PRP4K PRPSAP2 PRR7 PRRC2C PRRT2 PRXL2A PSMA4 PSMD12 PSMD7 PTN PTPRD PTPRN2 PTS PUM3 PUS7L QKI R3HDM1 R3HDM2 RAB3A RABGAP1 RALGDS RALGPS2 RALY RAPGEF5 RASSF2 RBM10 RBM14 RBM17 RBM4B RCOR2 REPIN1 RERE RFC1 RGMA RIC8A RIF1 RIMKLB RIMS1 RIOK3 RNF214 RNMT ROMO1 RP9 RPA2 RPL12 RPL13A RPL23 RPL26 RPL27A RPL31 RPL35 RPL36A RPL38 RPL4 RPN1 RPN2 RPS10 RPS11 RPS20 RPS26 RPS29 RPS8 RTF1 RTL8C SAE1 SCG2 SCP2 SEC61A1 SEC62 SENP7 SESN3 SETX SFSWAP SGTA SH3GLB1 SHOC2 SHPRH SHTN1 SLAIN1 SLC25A14 SLC25A33 SLC25A4 SLC38A2 SLC4A7 SLC66A2 SLC6A8 SLC75A1 SLF2 SLU7 SMAP2 SMARCA1 SMARCD1 SMARCD3 SMCHD1 SMG6 SMNDC1 SNRPA SNRPD2 SNRPE SNTG1 SNX13 SORT1 SOS1 SOX2 SPAST SPATA33 SPG21 SPNS1 SPOCK1 SPSB3 SQLE SRCIN1 SRFBP1 SRGAP3 SRPRA SRRM4 SRSF6 SSBP4 SSR1 SSRP1 STRN3 SUDS3 SUPT20H SUPT6H SYBU SYNC SYNJ2BP SYNRG SYT13 TACC2 TAF1D TAF9 TASOR TCEA1 TCF25 TDG TERF2 TET1 TET2 THRA TIMM17A TIMM22 TLCD3B TLE4 TMED3 TMEM47 TMOD2 TMPO TOMM70 TPM1 TRABD TRIM27 TRIM36 TRIM44 TRMT11 TSNAX TSPAN3 TSPYL4 TUBA1A TUBB TUBB4A TULP4 TUT4 TXN TXNDC16 UBA52 UBALD2 UBE2R2 UBR5 UIMC1 UNC119 UPF2 UQCC2 UQCC6 UQCRC2 UQCRQ URI1 USB1 USP15 USP3 USP34 UTP23 UXT VCP VKORC1L1 VMP1 VPS37D VPS4B VPS72 VTA1 WBP2 WDR18 WDR47 YIPF6 ZBTB38 ZC3H6 ZC3H7A ZC3H8 ZC4H2 ZCCHC12 ZFP82 ZFYVE16 ZMYM4 ZNF106 ZNF12 ZNF274 ZNF385D ZNF48 ZNF521 ZNF618 ZNF7 ZNF704 ZNF770 ZNF84 ZNF891 ZNHIT6 ZUP1 ZYG11B

Column: 41467_2022_34005_MOESM4_ESM.xlsx-Fig4c_7b_8-EX_NEU_OTAU_VEHICLE_14_DIV3D_DIFFERENTIAL_GENE_EXPRESSION_RESULTS; 41467_2022_34005_MOESM4_ESM.xlsx-Fig4c_7b_8-Unnamed_6
Genes (455): AAK1 ABCE1 ACBD5 ACSL4 ADAR ADNP AFG3L2 AFTPH AGTPBP1 AIMP1 AK3 AKR1C1 ANKIB1 ANKLE2 ANKRD36 ANKS3 AP1M1 APC AQR ARF5 ARL14EP ARL2 ARL8B ARMCX5 ARPC4 ATE1 ATF2 ATF6B ATM ATN1 ATRAID ATXN2L BACH1 BCL7A BCL9 BICD1 BLTP3B BMS1 BOP1 BPGM BRD1 BRD8 BRD9 BRSK1 BTBD8 BTRC C1orf21 C8orf33 C9orf72 CAPN7 CCDC14 CCDC174 CCNT2 CCP110 CCPG1 CCSER2 CD81 CDC37L1 CDC50A CDIPT CDK5RAP2 CDKN2AIP CDV3 CEBPZ CFAP20 CFAP298 CFAP97 CHAMP1 CHCHD6 CHD1 CHD3 CHD6 CHMP4B CIAO1 CKAP2 CLGN CLINT1 CNIH4 CNOT4 CNOT6 CNTNAP5 COMMD1 CRCP CSKMT CSNK1G3 CTDNEP1 CTDSPL2 CTIF CTTNBP2 CTTNBP2NL CYB5R3 CYLD DCAF15 DCP2 DCUN1D4 DDX39B DDX42 DIO3 DIPK1B DMD DNAJB1 DNAJC21 DNMT3A DTX3 DUSP12 DUSP8 DYNC2I1 EEA1 EFNB2 EIF2AK1 ELF2 EP300 EPHA7 EPN2 ERCC6L2 ERICH1 ESCO1 FAM107B FAM161A FAM171B FAM221A FASN FBXW7 FGD4 FNBP1 FNDC3A FOXD3 FOXJ3 FSD1L FUBP1 FXR1 GADD45A GADD45G GCC2 GLYR1 GMPR2 GMPS GOLGA2 GPATCH2L GPCPD1 GPR22 GPRIN3 GPS1 GRIA2 GTF3C1 H1-4 HDX HIF1A HLTF HNRNPAB HNRNPL HP1BP3 HSD17B10 ID2 IER5L IFNAR1 INPP5F IPO7 ISYNA1 ITGB1 KAT6B KDM1A KIAA0232 KIAA1586 KIF2A KMT2A KNOP1 LANCL1 LARS1 LBH LDOC1 LMO3 LPGAT1 LRFN4 LRPPRC LRRC4B LRRC4C LSM12 LSM14A LSM14B MAML2 MAP2K4 MAP4K5 MAPK8 MAPKAP1 MAT2A MBTPS1 MCPH1 MDM2 MED27 MESD METTL2A MEX3C MFAP1 MIA3 MICAL3 MICU1 MORC3 MRPL48 MRPL55 MRPS5 MSANTD3 MSH6 MSL3 MT-ATP6 MT-CO2 MT-CO3 MT-CYB MT-ND1 MT-ND2 MT-ND3 MT-ND4 MTPN MTRFR MTSS1 NAA35 NCBP3 NDUFA9 NELFCD NELFE NEO1 NKX1-2 NLGN4X NUDT14 NUP50 OBI1 OLFM2 OXSR1 PA2G4 PAFAH1B1 PAK1 PAK2 PAXBP1 PCDHB2 PCDHGB6 PCLO PDS5A PEPD PEX1 PHB2 PHF23 PHF6 PIK3CA PKN2 PLCG2 PLEKHA8 PLPPR2 PNRC1 PNRC2 POLB POLE3 POLR2B POLR2D POR POU3F4 PPIP5K2 PPP1R11 PPP1R9A PPP2R3A PPP4R3A PQBP1 PRAF2 PRDM2 PRP4K PRR14L PSAP PSMD12 PSMF1 PSMG4 PTPN1 PTPN11 PTPRA PTTG1IP PUF60 PUM3 PURG PWWP2A PXDN QSER1 R3HDM1 R3HDM2 RAB33A RAB3A RAB5B RAB8B RABGAP1 RABGAP1L RAD21 RAD54L2 RALGPS2 RAPGEF5 RB1 RBFA RBM18 RCHY1 RERE RESF1 RIMKLB RIMOC1 RIOK3 RLIM RMI1 RMP64 RNF111 RNF19A RNF214 RNF8 RNH1 RNPC3 RPAP2 RTL8A RWDD4 SAMM50 SANBR SCAMP5 SCN3A SENP2 SENP5 SENP7 SETD2 SH3GLB1 SHOC2 SHTN1 SLAIN2 SLC30A9 SLC39A10 SLC4A7 SLC4A8 SLC66A2 SLC8A1 SLF2 SMAP2 SMARCD1 SMC1A SMC5 SMU1 SNCA SNRNP40 SNX6 SOCS4 SORT1 SPAG9 SPATA7 SPCS3 SPECC1 SPOCK1 SPPL3 SPTSSA SRCIN1 SRPK1 SRPRA SRRM4 SRRT ST8SIA2 STRN3 SULF2 SUN1 SYAP1 SYNRG SYT11 TACC2 TAF15 TBCE TCF12 TET1 TET2 THAP2 THRA THUMPD1 TLCD3B TLE4 TMEFF1 TMEM14A TMEM35A TMOD2 TMPO TNKS2 TNRC6A TRIM36 TRIP11 TRIP12 TSC1 TSC22D3 TSNAX TUBA1A TUBB TUBB2B TUBGCP2 TULP4 TUT4 TXNDC15 TXNDC16 TXNRD1 UBAP2L UBE2L6 UBE3A UBE4B UBLCP1 UBTD2 UBXN7 UFM1 UPF2 UQCC6 USP10 USP15 USP3 USP46 UTP6 VGLL4 VIRMA VMA12 VMA22 VPS53 VTA1 WASF1 WDR13 WDR41 WDR82 XPC XRN2 YTHDC1 YWHAG YWHAZ ZBED4 ZBED5 ZBTB41 ZC3H18 ZC3H6 ZC3H7A ZDHHC4 ZEB2 ZFC3H1 ZFYVE16 ZMYM4 ZNF106 ZNF12 ZNF138 ZNF226 ZNF260 ZNF33A ZNF397 ZNF429 ZNF43 ZNF451 ZNF48 ZNF506 ZNF562 ZNF608 ZNF609 ZNF704 ZNF708 ZNF737 ZNF770 ZNF891 ZNHIT6

Column: 41467_2022_34005_MOESM4_ESM.xlsx-Fig4c_7b_9-EX_NEU_OTAU_PU_14_DIV3D_DIFFERENTIAL_GENE_EXPRESSION_RESULTS; 41467_2022_34005_MOESM4_ESM.xlsx-Fig4c_7b_9-Unnamed_6
Genes (174): AAMP ACTL6A ADARB2 ADD1 AHI1 AMN1 ANAPC7 AP1G1 ARF5 ARHGDIA ARL2 ARL8B ATOX1 ATP1A3 ATP5F1D ATP5ME ATP6V0E1 BAZ2A BCL11A BMI1 BRD9 BTBD7 C1orf21 CACNG4 CALCOCO1 CALY CAPNS1 CCNK CCZ1 CEMIP2 CFAP298 CMC2 CNTNAP2 CNTNAP5 CNTRL CRACD CRIPT CWF19L2 DENR DIP2A DPY30 EIF2AK2 EP400 FAM221A FBXO45 FMC1 FMNL2 FNTA FSD1L GFRA1 GGA1 GNG4 GNL3 GOPC GOSR2 GREB1 GSPT2 GTF2H2 GTPBP4 GUCY1A2 ICE1 IER2 INTU ITM2C KAZN KDM4A KIAA1191 KPNA1 LHX1 LMAN1 MAPK1 MBTD1 MED23 MEX3B MEX3D MICOS10 MIF MINDY2 MKLN1 MRAS MRPS10 MRPS11 MRPS15 MRPS9 MSRB2 MTHFD2L MTIF3 NAPA NDUFA13 NDUFA3 NDUFB1 NDUFC2 NEFL NEFM NOL11 NOVA1 NR2C1 NRP2 NTNG1 NUDT4 NVL OXR1 PARL PCGF3 PCMTD1 PDHA1 PET100 PHF21B PLXDC2 PPP1R10 PPP1R8 PPP2R1A PWWP2A RAB5IF RNF145 ROMO1 RPL17 RPL26 RPL36A RPRM RPS10 RPS29 SAP30BP SEC23B SGIP1 SLAIN2 SLC12A2 SMARCD1 SMIM18 SOX21 SPG21 SPTLC1 SQSTM1 SRRM3 SRSF8 STAG2 STMN4 STX6 SYT11 TACC2 TBCC TCF4 TEAD1 TENM4 TET3 TMED8 TMEFF1 TMEM131 TMEM132A TPM1 TRIAP1 TRMT10C TSEN34 TUBB2A UBQLN2 UBR4 UCHL5 UNC50 UQCC2 UQCC6 UQCR11 USB1 VMA22 YTHDF3 ZC3H6 ZCCHC17 ZFP14 ZMYND11 ZNF273 ZNF35 ZNF566 ZNF579 ZNF606 ZNF714

Column: 41467_2022_34005_MOESM4_ESM.xlsx-Fig4c_7b_10-EX_NEU_OTAU_VEHICLE_7_DIV3D_DIFFERENTIAL_GENE_EXPRESSION_RESULTS; 41467_2022_34005_MOESM4_ESM.xlsx-Fig4c_7b_10-Unnamed_6
Genes (1154): AAK1 AAMP AATF ABAT ABCC5 ABHD17A ABRACL ACO2 ACOT13 ACOT7 ACSL3 ACTL6A ACTL6B ACYP1 ADARB2 ADD2 ADGRG1 ADGRL3 ADRM1 ADSS2 AFAP1 AFF4 AFG3L2 AGAP1 AGPAT5 AGTPBP1 AHCYL1 AHI1 AHSA1 AIMP1 AIP AKAP13 AKR1A1 AKR1B1 AKT3 ALKBH5 ALYREF AMD1 ANK3 ANKIB1 ANKLE2 ANKMY2 ANKRD12 ANKRD26 ANKRD36C ANTKMT ANXA5 AP1AR AP1G1 AP2A1 AP2B1 AP3D1 AP3M2 AP3S1 APBA2 APBB2 APOOL APPL1 AQR ARCN1 ARF5 ARFGAP2 ARFGAP3 ARFIP2 ARG2 ARHGAP5 ARHGEF12 ARHGEF9 ARL5B ARL8A ARMC1 ARMC8 ARMCX6 ARPC4 ASIC4 ASPHD1 ASRGL1 ASXL3 ATAD2B ATP1A3 ATP5F1E ATP5ME ATP5MF ATP5MK ATP6AP1 ATP6V0A1 ATP6V0E1 ATP6V1G2 ATPAF1 ATXN2L ATXN7L3 AZI2 B3GALT6 B3GAT3 BACE1 BAD BAG5 BAG6 BBIP1 BBS7 BCAP29 BCAS2 BCCIP BCL7C BDP1 BIRC6 BLMH BLOC1S1 BLOC1S4 BLTP1 BPGM BPTF BRAF BRD7 BRD8 BRD9 BRK1 BSDC1 BTBD6 BTBD8 BTG3 BUD23 BZW2 C12orf43 C17orf58 C18orf32 C1D C1QL4 C1orf21 C3orf38 CAB39 CACNB4 CACNG4 CACUL1 CALR CALU CAMSAP1 CAND1 CAPN2 CAPZA2 CASC3 CASK CASP3 CCDC12 CCDC28B CCDC43 CCDC47 CCDC59 CCDC85B CCNDBP1 CCNL2 CCNT2 CCP110 CCSER1 CCSER2 CCT7 CD151 CD200 CD320 CD46 CD81 CDC26 CDC27 CDC40 CDC42BPB CDC42EP3 CDK17 CDK5 CDK5RAP2 CDK8 CDO1 CDS2 CDV3 CEBPG CELF2 CELF5 CEP63 CEP78 CEP95 CERK CFAP20 CFAP36 CFL2 CGGBP1 CHAMP1 CHCHD3 CHCHD5 CHD1 CHD3 CHID1 CHML CHMP4A CIAO2A CKAP2 CLGN CLPP CLVS2 CMAS CMPK1 CNIH4 CNOT6 CNR1 CNTN1 COA3 COA5 COA8 COIL COPA COPB1 COPB2 COPE COPS2 COPS9 COQ4 COQ5 CORO1A COX7B COX7C CPT1C CRABP1 CSE1L CSNK2A1 CSNK2B CSTPP1 CTNNA1 CTNNA2 CTNNB1 CTR9 CUL1 CUL2 CWC15 CWC27 CXCR4 CYBC1 CYFIP2 CYLD CYRIA DAB1 DAD1 DAP3 DBNL DCK DCTN1 DCTN5 DCTPP1 DCXR DDT DDX3X DDX49 DECR1 DEGS1 DEMA1 DENR DERL1 DHX30 DIPK1B DIS3 DKC1 DMAC1 DMAC2L DMAP1 DNAAF9 DNAJB14 DNAJC18 DNAJC2 DNAJC4 DNM1 DNM1L DNTTIP1 DPF2 DPH7 DPM2 DPY30 DSTN DTX3 DUSP1 DVL3 DYM DYNC1I2 DYNC2I1 DYNLT2B EBAG9 EBNA1BP2 EBP EBPL EEA1 EEF1A2 EFHC1 EHBP1 EHMT2 EIF2B1 EIF3A EIF3I EIF3M EIF4A1 EIF4B EIF4H EIF6 EIPR1 ELAPOR2 ELAVL4 ELOB ELOF1 ELP2 ELP6 EN2 EP300 EPB41L5 EPHA3 EPN2 ERCC1 ERCC4 ERCC6L2 ERG28 ERI3 ERVK3-1 ESCO1 ESF1 EXOC6 EXOSC7 FABP7 FADS1 FAF1 FAHD1 FAM107B FAM168B FAM171B FAM177A1 FAM3C FARP1 FBL FBXO21 FBXW11 FDFT1 FGD4 FGF12 FGFBP3 FHL1 FIGN FIP1L1 FKBP1A FLOT1 FLRT3 FNBP1 FOXN3 FOXO3 FRMD4B FRRS1L FRYL FXR2 FYTTD1 GABRB3 GADD45A GALNT1 GALNT11 GAN GDE1 GID8 GINM1 GLG1 GLRX GLRX5 GLS GMPR2 GNG5 GNL2 GNPAT GOLGA3 GOLGA4 GOT2 GPATCH11 GPATCH2L GPC1 GPI GPM6A GPN3 GPRIN3 GREB1 GRHPR GRIA2 GRIA4 GRIPAP1 GSE1 GSK3A GTF2A1 GTF2B GTF2F1 GTF2H5 GTF3A GTPBP8 H2AC20 H4C3 HABP4 HAPSTR1 HBS1L HDGFL2 HECTD1 HECTD4 HELLS HERC1 HERC2 HERPUD1 HES5 HIGD1A HINT2 HIP1R HIPK2 HMGN3 HNRNPD HNRNPF HNRNPH2 HNRNPL HP1BP3 HPS4 HSD17B4 HSPA8 HSPBP1 HSPH1 IARS2 ID2 IDH1 IDH2 IDH3B IER5L IFNAR1 IFRD1 IFT22 IFTAP IGF2BP2 ING3 ING4 INPP5F IP6K1 IREB2 ISCA1 ISCA2 ITFG2 JAK1 JARID2 JTB JUNB KAT6B KCMF1 KCNMB4 KCTD17 KDELR1 KDM3A KDM4B KHSRP KIAA0319L KIAA0930 KIAA1191 KIF3C KLF12 KLHDC3 KLHDC8B KLHL28 KMT2A KMT2B KNOP1 KPNA1 KPNA6 KRABD5 KRIT1 LAMP1 LAMP5 LBR LDB1 LDLR LDOC1 LEPROTL1 LHFPL6 LMBRD1 LRP1 LRP3 LRRC40 LRRC47 LRRC49 LRRC4C LRRN1 LSAMP LSM10 LSM4 LTAP1 LUC7L3 LYPLA1 LYRM4 M6PR MAD2L2 MAGED1 MAGED2 MALSU1 MAML3 MANF MAP1A MAP1LC3B MAP3K13 MAP3K2 MAPK6 MAPKAP1 MAT2A MBD3 MBD4 MBD5 MBTPS1 MDM2 MED19 MED27 MED31 MED6 MED8 MEGF9 MEIS1 METTL2A MEX3D MFAP1 MICU2 MIF MLF2 MMAB MMUT MN1 MNAT1 MORC3 MORF4L2 MORN2 MPC1 MPDU1 MPST MRPL12 MRPL15 MRPL18 MRPL27 MRPL28 MRPL32 MRPL4 MRPL41 MRPL44 MRPL45 MRPL46 MRPL47 MRPL52 MRPL55 MRPL9 MRPS12 MRPS15 MRPS18B MRPS23 MRPS25 MRPS30 MRPS33 MRPS34 MRPS5 MRPS7 MRPS9 MRTO4 MSH6 MSI1 MSL3 MT-ATP6 MT-ATP8 MT-CO2 MT-CO3 MT-ND1 MT-ND3 MT-ND4L MT-ND5 MTCH1 MTCL2 MTERF4 MTFR1L MTMR2 MTURN MTUS1 MVD MYDGF MYL12A MYO1B MYO5A MYO6 MYO9A MYO9B NAA16 NALF1 NAP1L1 NAPA NAPG NARF NCAM2 NCOA4 NDUFA13 NDUFA3 NDUFAF4 NDUFAF8 NDUFB1 NDUFB8 NDUFS2 NDUFS3 NDUFS4 NECTIN2 NETO2 NFKBIL1 NFU1 NHLRC3 NHP2 NICOL1 NIN NKAIN1 NKAIN3 NKIRAS2 NLGN2 NMNAT2 NMU NOL11 NOL7 NOLC1 NOS1AP NOSIP NOVA1 NPEPPS NPTN NR2F6 NRCAM NRP2 NRXN1 NSD1 NSF NSMCE4A NT5C NT5C2 NT5DC2 NTM NTMT1 NUB1 NUBP2 NUDCD2 NUDT16L1 NUP160 NUP42 NUP93 NVL NXN OARD1 OBI1 OFD1 ORMDL2 OSTC OXA1L OXSR1 PA2G4 PAAF1 PAFAH1B1 PAFAH1B2 PAICS PAK1 PAK1IP1 PAK3 PAK5 PALLD PANK2 PANK3 PAPPA PAPSS1 PARL PAXBP1 PAXX PBDC1 PCBP4 PCGF3 PCLO PCYOX1 PDCL PDE4D PDE6D PDHA1 PDHB PDIK1L PDLIM7 PELP1 PEPD PEX1 PEX2 PFDN4 PFKM PGK1 PHACTR4 PHC1 PHF20 PHF20L1 PHF21A PHIP PIGC PIGF PIK3R1 PIP4K2A PITX2 PJA1 PKIA PKN2 PLEKHA1 PLEKHO1 PLK2 PLRG1 PMPCA PNKD PNMA2 POGK POLDIP2 POLR1F POLR2C POLR2D POLR2F POLR2G POLR2L PPFIA2 PPIE PPIP5K2 PPM1A PPM1L PPP1CC PPP1R18 PPP1R1A PPP1R9A PPP2CA PPP2R2D PPP2R3A PPP2R5E PPP4R1 PRDM2 PRDM8 PRDX6 PRELID3B PRKDC PRPF19 PRPF39 PRR14L PRTG PSMA2 PSMA3 PSMB3 PSMB7 PSMC1 PSMC2 PSMC4 PSMC5 PSMD2 PSMD3 PSMD4 PSMD6 PSME1 PSMF1 PSMG1 PSMG3 PSPC1 PTN PTOV1 PTPN11 PTPRD PUM2 QKI QSER1 R3HCC1 R3HDM2 RAB10 RAB21 RAB28 RAB3A RAB3C RAB5A RAB8A RAB8B RABGAP1L RABGGTB RAD54L2 RALGAPA1 RALGDS RANBP2 RAP1A RAPGEF5 RARS1 RASAL2 RBIS RBM15B RBM23 RBM28 RBM33 RBM6 RBMX2 RC3H2 RCOR2 RDH11 RERE RESF1 RETREG2 RFNG RFX3 RGS12 RHOB RHOT1 RIMKLB RIMS1 RIMS2 RING1 RLIM RMI1 RMND1 RMP64 RNF114 RNF130 RNF145 RNF157 RNF19A RNF216 RNF8 RNMT RNPC3 ROMO1 RP9 RPAP2 RPAP3 RPL17 RPL23 RPL26 RPL31 RPL34 RPL36 RPL36A RPL37 RPL37A RPL38 RPL39 RPL41 RPLP2 RPN2 RPRM RPS10 RPS21 RPS26 RPS27 RPS28 RPS29 RPS6KA2 RPS8 RRAGA RRAGB RRN3 RRP15 RRP7A RTCA RTCB RTN1 RUNDC3A RUVBL1 RWDD4 SAC3D1 SAMD5 SAR1B SAT1 SBDS SCAMP1 SCO1 SCP2 SCRG1 SCRN1 SCYL2 SDF4 SDHA SDHAF2 SDHB SDR39U1 SEC11A SEC63 SELENOF SEMA6A SENP7 SEPHS1 SERINC3 SESN3 SETX SF3A3 SF3B3 SF3B6 SGIP1 SGTB SH3BGRL SH3BGRL3 SHC2 SHISA2 SHOC2 SHTN1 SIKE1 SIRT2 SKIC8 SLBP SLC25A1 SLC25A29 SLC25A36 SLC25A4 SLC35B1 SLC35B4 SLC38A2 SLC3A2 SLC75A1 SLITRK5 SMAP2 SMARCD1 SMARCE1 SMC5 SMC6 SMCHD1 SMNDC1 SNAP47 SNRNP25 SNRNP27 SNRNP40 SNRPD3 SNX17 SNX2 SNX30 SOBP SOCS4 SON SORCS1 SORT1 SOS2 SOX1 SOX12 SOX4 SPAG16 SPAG9 SPG11 SPIRE1 SPOCK1 SPPL3 SPRING1 SPSB3 SPTBN1 SPTBN2 SRFBP1 SRGAP3 SRRM4 SRRT SRSF2 SRSF5 SRSF6 SSRP1 ST7 STAU2 STK25 STRN3 STRN4 STUB1 STX12 STX6 SUDS3 SUMF2 SVBP SYAP1 SYNCRIP SYT5 TADA3 TAF10 TAF3 TANK TAOK3 TARDBP TARS1 TASOR TBC1D14 TBC1D16 TBPL1 TCEA1 TCEAL9 TCF25 TCF4 TDG TEAD1 TERF2 TFDP2 TFG THAP12 THAP5 THOC2 THRA THTPA TIAM1 TIMM17A TIMM17B TIMM22 TIMM8B TIMM9 TJP1 TLCD3B TLE5 TLK1 TM2D2 TM7SF2 TM9SF3 TMED7 TMED8 TMEFF1 TMEM170A TMEM192 TMEM208 TMEM219 TMEM223 TMEM237 TMEM258 TMEM60 TMEM70 TMEM87A TMEM98 TMOD2 TNIK TNRC6A TOR1AIP2 TPD52L2 TPM3 TRA2B TRAPPC2 TRAPPC3 TRAPPC6B TRIB2 TRIM24 TRIM28 TRIM44 TRIP12 TRMT10C TRPC4AP TRUB1 TRUB2 TSC2 TSFM TSN TSNAX TSPAN3 TSPAN4 TSPAN6 TSPYL4 TSR2 TSR3 TTC1 TTC5 TUBA1A TUBA1C TUBB TUBB2A TUBB2B TUBB4A TUBB4B TXNDC15 TXNDC16 TXNIP TXNL4A TXNRD1 UBA6 UBC UBE2A UBE2F UBE2G1 UBE2J1 UBE2L3 UBE2O UBE2S UBE2T UBE4B UBFD1 UBL3 UBQLN2 UBR4 UCHL3 UFL1 UPF3B UQCC6 UQCRQ URM1 USE1 USP1 USP34 USP46 UTP11 UTP3 VCAN VHL VIM VKORC1 VMA21 VPS36 VPS37A VPS4A VPS4B VPS51 VPS53 VSX2 WAC WASL WBP4 WDR18 WDR26 WDR33 WDR41 WDR6 WDR82 WIPI2 WNK1 XIAP XPO1 YAE1 YAF2 YBEY YIPF6 YLPM1 YTHDC1 YTHDF2 YWHAB YWHAH ZBED5 ZBTB35 ZEB1 ZFAND3 ZFYVE16 ZMPSTE24 ZMYM5 ZNF100 ZNF12 ZNF148 ZNF195 ZNF197 ZNF226 ZNF3 ZNF35 ZNF397 ZNF429 ZNF430 ZNF431 ZNF451 ZNF462 ZNF48 ZNF493 ZNF532 ZNF562 ZNF606 ZNF609 ZNF677 ZNF706 ZNF71 ZNF830 ZNF84 ZNF891 ZRANB1 ZRANB2 ZSCAN18 ZSCAN26 ZSWIM7
